Paper: PMC11188683
Source: Rummagene, which extracts columns of genes from supplementary tables. Genes are given as human symbols even where the study used another organism, and not in the table's order.

Column: fonc-14-1342624.nxml-Table_2-Unnamed_0
Genes (5): IL10, IL17A, IL2, IL4, IL6

Column: DataSheet_1.docx-0-Marker_1
Genes (6): B3GAT1, CD14, FUT4, ITGAM, NCAM1, PTPRC

Column: DataSheet_1.docx-1-Calibration_product
Genes (6): C2, C3, C4A, C5, C6, C7
